Source: Rummagene, which extracts columns of genes from supplementary tables. Genes are given as human symbols even where the study used another organism, and not in the table's order.

Genes (36): PGM1, NPEPPS, TPM2, HBB, QDPR, UGP2, PRDX6, PDLIM3, GOT2, EEF2, FHL1, LDHA, HBA1, MDH1, TNNT3, GDI2, NEFH, BIN1, HSPA8, ACAA2, LUM, CS, ANKLE1, HSPB1, CRYAB, PLEC, SRL, PCMT1, FLNC, ETFA, TF, MDH2, ATP5IF1, HSPB6, AHNAK, DBI
Column: jf1c02016_si_002.xls-Peptide_library-Unnamed_2; jf1c02016_si_005.xlsx-Label-free_quantification-Unnamed_2
Caption: jf1c02016_si_002.xls

Paper: PMC8278482
